Gene lists read by software from the paper's tables and supplementary files (Rummagene). Names were converted to human gene symbols, whatever the organism studied; row order is not kept.

Genes (1486): ABCA1, ABCA12, ABCA2, ABCC5, ABCC6, ABCC8, ABCG1, ABHD14B, ABLIM1, ABR, ABRAXAS1, ABTB2, ACAA2, ACACB, ACAD10, ACAP3, ACKR3, ACOXL, ACP5, ACSL4, ACSL6, ADAM22, ADAM23, ADAMTS13, ADAMTS17, ADAMTSL4, ADAP1, ADAT2, ADCY1, ADCY10, ADCY3, ADCY7, ADD3, ADGRB2, ADGRG6, ADISSP, ADNP, ADORA2B, ADRA1A, ADRA2C, AFAP1L2, AFMID, AGT, AHDC1, AHNAK2, AIF1L, AKAP13, ALDH3B2, ALDH5A1, ALOXE3, ALX4, AMIGO1, AMIGO2, AMOT, AMOTL2, ANGEL1, ANKRD13A, ANKRD13B, ANKRD16, ANKRD2, ANKRD24, ANKRD26, ANKRD28, ANKRD31, ANKRD36, ANKRD44, ANKS1B, ANLN, ANP32E, ANTXR1, ANTXRL, ANXA9, AP1S3, AP3M2, APBA2, APBB1, APCDD1, APOBEC3C, APOL6, ARAP1, ARHGAP12, ARHGAP18, ARHGAP20, ARHGAP27, ARHGAP29, ARHGEF10, ARHGEF11, ARHGEF17, ARHGEF2, ARHGEF25, ARHGEF40, ARHGEF7, ARID1B, ARK2C, ARNT2, ARRB2, ARVCF, ASAP2, ASB13, ASIC1, ASPH, ASPNAT, ASS1, ASTL, ASTN2, ATG16L2, ATP10D, ATP11A, ATP11C, ATP2B1, ATP2B4, ATP6V1E2, ATP8A1, ATXN7L1, ATXN7L2, AURKA, AUTS2, B4GALNT4, BAHCC1, BAMBI, BANK1, BARD1, BARX2, BASP1, BATF2, BAZ2B, BBS9, BCHE, BCL11B, BCL2L11, BCL9, BCLAF1, BCORL1, BEND7, BEST1, BEST4, BHLHE41, BID, BIN1, BIRC3, BLNK, BMERB1, BMF, BMP1, BMX, BPHL, BPTF, BRCA1, BRCA2, BRF1, BRSK2, BSG, BTBD19, BTD, BTG2, BTN2A2, BTN3A2, C12orf60, C14orf132, C14orf93, C16orf89, C16orf96, C1QTNF6, C1R, C2CD2, C2orf15, C2orf81, C3orf18, C8orf34, C9orf43, CA12, CAB39L, CABLES1, CABLES2, CACHD1, CACNA1G, CACNA1H, CACNB2, CACNB3, CADM1, CALD1, CAMK2B, CAMK2D, CAMK2G, CAMK2N1, CAMKK1, CAMKMT, CAPN3, CAPRIN2, CAPS2, CARNS1, CASK, CASP8, CBFA2T2, CBLN2, CBX2, CBX6, CC2D2A, CCDC110, CCDC134, CCDC14, CCDC148, CCDC171, CCDC177, CCDC59, CCDC69, CCDC74B, CCDC83, CCDC85A, CCDC88B, CCDC88C, CCDC93, CCL20, CCNE2, CCNG2, CD177, CD200, CD47, CD59, CD82, CD83, CDC45, CDCA7, CDCA7L, CDH24, CDH26, CDHR1, CDIN1, CDK18, CDK8, CDNF, CDON, CEBPA, CEL, CELSR2, CENPE, CENPI, CENPV, CEP170, CEP250, CEP290, CEP55, CEP68, CEP78, CERK, CERS1, CES3, CES4A, CFAP20DC, CFAP300, CFAP70, CFAP92, CGNL1, CGREF1, CHN1, CHRNA3, CHRNA5, CHST10, CHST15, CHTF18, CIART, CILK1, CIMAP1C, CIMAP3, CLCN2, CLEC2D, CLIC2, CLIP2, CLMB, CLMN, CLSPN, CLSTN1, CLYBL, CMBL, CMPK2, CMTM7, CNNM4, CNOT2, CNTN4, CNTNAP1, CNTNAP3, COBL, COBLL1, COL16A1, COL18A1, COL27A1, COL5A1, COL5A2, COL9A2, COLEC12, COPS7A, COQ10A, CPAMD8, CPNE7, CPS1, CRACD, CRACDL, CRAT, CREB5, CREBZF, CRMP1, CROCC, CRTC1, CRTC3, CRYZ, CSAD, CSF1, CSMD1, CSRNP2, CTDSPL, CTSH, CTTNBP2, CUEDC1, CYB561A3, CYB5D2, CYB5R5, CYFIP2, CYP39A1, CYP4V2, CYRIA, CYTH3, DAAM2, DAB2IP, DAPK2, DBP, DCAF17, DCBLD2, DCUN1D1, DCUN1D2, DDB2, DDC, DDIT4, DDR1, DDX11, DEGS2, DENND1B, DENND2B, DENND3, DENND4B, DENND5B, DEPDC5, DEPTOR, DET1, DFFB, DGAT2, DGKH, DGLUCY, DIAPH2, DIO3, DIPK2B, DIS3L, DMBX1, DMTN, DMXL2, DNAH8, DNAI7, DNM1, DNMT3A, DOC2A, DOCK10, DOK1, DOK6, DOK7, DPF1, DPF3, DPYSL2, DPYSL3, DPYSL5, DRAM1, DSEL, DTL, DTX3, DTX4, DUSP5, DZIP1L, DZIP3, E2F2, E2F7, EBF3, ECE1, ECHDC2, EDN2, EEFSEC, EEIG1, EEIG2, EEPD1, EFCAB11, EFCC1, EFHC2, EFNB3, EFR3B, EGLN3, EHBP1L1, EHD3, EIF4A2, EIF4E3, ELFN1, ELFN2, ELOVL6, EML4, EML5, EML6, ENC1, ENGASE, ENO2, ENOSF1, ENPP5, ENTR1, ENTREP2, EPB41, EPB41L1, EPHA10, EPHB6, EPM2A, EPPK1, EPS8, ERAP2, ERC1, ESPL1, ESPN, ESYT3, ETNPPL, EVA1C, EVC, EXO1, EXPH5, EXTL1, EYA2, F2R, FAHD2B, FAM117B, FAM131B, FAM13B, FAM149A, FAM169A, FAM177B, FAM184A, FAM186B, FAM20C, FAM222B, FAM234B, FAM50B, FAM78A, FAM86B1, FANCI, FARP1, FBXL2, FBXL7, FBXO15, FBXO41, FBXO43, FBXO44, FBXO9, FCGBP, FCGR2C, FCHSD2, FDXR, FERMT1, FFAR2, FGD3, FGF13, FGFR1, FHOD3, FIGNL1, FKBP7, FKTN, FLCN, FLT4, FMNL1, FN1, FNDC10, FOLH1, FOXD2, FOXM1, FOXN3, FOXRED2, FRMD3, FRMD5, FRMPD1, FRMPD2, FSCN1, FSCN2, FSTL3, FUS, FUT8, FYN, FZD3, GABBR1, GADD45A, GALNT10, GALNT14, GAREM2, GARNL3, GAS6, GASK1A, GASK1B, GATA2, GBP3, GDPD1, GDPD5, GFOD1, GGA1, GHRL, GIGYF1, GIMAP2, GIMAP6, GJD3, GLCCI1, GLCE, GLDC, GLIPR1L2, GLIS2, GLP1R, GLS2, GM2A, GMNN, GNAZ, GOLGA6L10, GOLGA6L9, GOLGA8A, GPAM, GPC2, GPD1L, GPER1, GPM6B, GPR137B, GPR155, GPR157, GPR160, GPR161, GPR176, GPR27, GPR63, GPRIN2, GPSM1, GRAMD1C, GRAMD2A, GRAMD4, GRB14, GRIK1, GRIK5, GSAP, GSDME, GSTA4, GSTK1, GULP1, GXYLT2, GYG2, H2BC18, H3C2, H4C2, HACD1, HAP1, HECTD2, HEG1, HELLS, HEPACAM, HERC2, HFE, HFM1, HHAT, HIP1, HLF, HLTF, HMCES, HMGA1, HMGN3, HNRNPDL, HOXB9, HOXC8, HOXC9, HPCAL4, HS6ST2, HSD11B2, HSD3B1, HSD3B7, HSPA4L, HSPB8, HSPG2, HTRA1, ICA1L, ID3, IDS, IDUA, IFIT1, IFIT2, IFIT3, IFIT5, IFT80, IGSF3, IGSF9, IGSF9B, IKBKE, IKZF2, IKZF3, IL17C, IL17RB, IL17RD, IL1RAP, IL1RN, IL27RA, ILDR2, INHBB, INKA2, INPP4A, INPP5B, INPP5J, INTS6L, IP6K2, IQCN, IQSEC1, IRF1, IRF2BP2, IRF2BPL, IRX2, IRX3, IRX5, ISL2, ISM2, ISX, ITGA2, ITGB1BP1, ITGB4, ITIH4, ITPR1, ITPR3, JADE2, JADE3, JAG2, JAKMIP1, JCAD, JDP2, JMJD1C, JRK, KALRN, KANK2, KANSL1, KANSL3, KAT2A, KAZN, KCNAB2, KCNG1, KCNH3, KCNIP3, KCNK5, KCNQ4, KCNS3, KCTD15, KCTD17, KHDRBS3, KHK, KIAA1217, KIF12, KIF18B, KIF20B, KIF2A, KIF2C, KIF3C, KIFC1, KITLG, KLF10, KLHL1, KLHL13, KLHL21, KLHL3, KLHL32, KLHL35, KLLN, KMT5C, KRT80, KSR2, LAMB1, LARGE2, LARP1, LCA5L, LDAF1, LDB1, LETMD1, LGALS3BP, LGALS8, LGI2, LHFPL2, LIAS, LIF, LIMA1, LIN9, LIPT2, LMF1, LMNB1, LMNTD1, LMX1B, LNX2, LOC728743, LONRF2, LOXL3, LPCAT4, LRBA, LRFN1, LRIG3, LRP1, LRP5, LRP6, LRRC20, LRRC31, LRRC37B, LRRC56, LRRC7, LRRC8D, LRRCC1, LRRK1, LRRN1, LRRN2, LTBP1, LTBP2, LTBP3, LTN1, LUC7L3, LUM, LUZP2, LYN, LYST, MAB21L4, MACIR, MACROD2, MACROH2A1, MAGI1, MAJIN, MAN1A1, MAN1C1, MAN2A2, MANBA, MANEA, MAP1A, MAP2K6, MAP3K14, MAP3K20, MAP3K8, MAP4K1, MAP4K4, MAP7D3, MAPKAPK3, MAPRE2, MAPT, MARK1, MAST1, MAST4, MATCAP2, MATN2, MB, MBTD1, MCC, MCF2L, MCM10, MCM2, MCM3, MCM4, MCTP1, MECOM, MED14, MELK, MELTF, METAP1D, METRNL, METTL15, METTL8, MEX3A, MGAT4A, MGAT5, MICAL3, MID1, MKI67, MLKL, MLXIPL, MMP10, MMP11, MMP16, MMP24, MMP25, MORC3, MPP3, MR1, MRPS25, MS4A8, MSI2, MSRB3, MTA1, MTERF2, MTF2, MTSS1, MTSS2, MTURN, MTUS1, MVB12B, MX1, MXI1, MXRA8, MYC, MYH10, MYH7B, MYLK, MYO15B, MYO1B, MYO5A, MYOZ1, MYRIP, MYT1, N4BP3, NAB1, NABP1, NAIP, NAP1L1, NAPEPLD, NAPSA, NAV1, NBEA, NBEAL2, NBPF1, NCAPH, NCBP3, NCOA2, NCOA3, NCOA7, NCOR2, NCR3LG1, NDP, NDRG2, NDUFAF4, NEFL, NEIL1, NEK1, NET1, NETO1, NEU4, NFASC, NFAT5, NFATC1, NFKB1, NFRKB, NINJ1, NINL, NIPSNAP3A, NKD1, NKD2, NLE1, NLGN1, NLGN4Y, NLRC5, NLRP9, NLRX1, NMNAT2, NMNAT3, NOS3, NOTCH1, NOVA1, NOXA1, NPTX2, NR1D1, NR1D2, NR3C2, NR4A2, NR6A1, NRARP, NREP, NRG3, NRM, NRXN2, NSG1, NT5M, NTSR1, NUAK1, NUAK2, NUDT6, NUMA1, NUP107, NUP210, NUP214, NUP54, NUP93, NUSAP1, NWD1, NXPE1, OAS3, OBSCN, ODAM, ODF2L, OGDHL, OGFRL1, OLFM2, OPRK1, OPRL1, OPTN, OR51E1, OSBPL3, OSR2, OTUD3, P2RX7, PABIR3, PABPC4, PACS2, PADI2, PAK1, PAK3, PARD3B, PARD6G, PARP10, PARP14, PATL2, PATZ1, PAX1, PBX1, PCBP2, PCBP3, PCDH11X, PCDH11Y, PCDHB11, PCED1A, PCED1B, PCNX2, PCNX4, PCOLCE, PCP2, PDLIM2, PDPR, PDZK1IP1, PELI2, PER2, PER3, PEX5, PFKM, PFN2, PGAP1, PGM2L1, PGPEP1, PHC1, PHF21A, PHF7, PHGDH, PHLDB1, PHYHIP, PIAS2, PIGV, PIGZ, PIK3C2B, PIK3IP1, PIK3R1, PIK3R2, PIK3R3, PIM1, PITPNM2, PITPNM3, PITX1, PKD1, PKIB, PKMYT1, PKNOX2, PKP4, PLA2G2A, PLA2G4D, PLCG2, PLCH1, PLD1, PLD6, PLEKHA2, PLEKHA6, PLEKHA7, PLEKHG4, PLEKHH1, PLK2, PLK3, PLLP, PLPPR1, PLS1, PLSCR1, PMS2, PNCK, PNISR, PNMA2, PNPLA3, PODXL, POFUT3, POLE4, POLG2, POLL, POLQ, POLR1D, POLR1E, POLR3GL, POU2AF2, POU2F1, POU5F1B, PPARGC1B, PPFIA2, PPL, PPM1M, PPP1R14C, PPT1, PRC1, PRELID3A, PRIM1, PRKACB, PRKAR1B, PRKD3, PRKG2, PRKX, PRMT9, PRNP, PROM2, PROS1, PRPF4, PRPF40B, PRR16, PRR29, PRRC2B, PRSS23, PSAT1, PSD4, PSIP1, PSPH, PTBP2, PTCH1, PTK2B, PTK6, PTPN14, PTPN3, PTPN4, PTPRB, PTPRR, PTPRS, PTPRU, PURA, PUS7, PXK, PYGL, QRICH2, R3HDM1, RAB19, RAB26, RAB36, RAB37, RABGAP1L, RABL2A, RACGAP1, RADX, RAI14, RAI2, RALB, RALGPS1, RAP1GAP2, RAPGEF1, RARA, RARG, RASA4, RASAL2, RASL11B, RASSF2, RASSF4, RASSF5, RASSF8, RAVER2, RBBP9, RBFOX2, RBFOX3, RBM15, RBM7, RBMX, RBPMS, RCAN2, RCAN3, RCBTB2, RCC2, RCCD1, RDH16, REEP1, RELB, RELN, REPIN1, RETREG1, REV3L, REXO2, RFLNB, RFX3, RFX5, RGL1, RGS10, RGS12, RGS3, RHBDF2, RHD, RIGI, RIMS4, RIN2, RIPOR2, RNF128, RNF144A, RNF144B, RNF207, RNF43, RNF44, RNFT2, ROBO1, ROPN1B, ROR2, RPGRIP1L, RRM2, RSAD2, RTN1, RTN4R, RTN4RL1, RTTN, RUNX2, RXRA, SALL2, SAMD11, SAMD4A, SAMD5, SAMHD1, SATB2, SAXO5, SAYSD1, SCAMP5, SCARF1, SCARF2, SCNN1A, SCNN1D, SDC1, SDC2, SDC4, SELL, SEMA3B, SEMA3G, SEMA4C, SEMA4F, SEMA5A, SEMA6B, SEMA6C, SEMA6D, SERPINB5, SERPINI1, SESN1, SESN2, SESN3, SETDB1, SETMAR, SEZ6, SFI1, SFR1, SFTPA2, SGMS1, SGO1, SGSM1, SH2B1, SH2D4A, SH3BGR, SH3BGRL2, SH3BP1, SH3BP5, SH3GL3, SH3PXD2B, SH3RF1, SH3YL1, SHF, SHFL, SHISA3, SI, SIDT1, SIK1, SIK3, SIPA1L1, SLAIN1, SLC12A2, SLC12A6, SLC13A4, SLC16A14, SLC16A2, SLC16A3, SLC18B1, SLC20A2, SLC22A10, SLC23A2, SLC24A1, SLC25A12, SLC25A27, SLC25A48, SLC27A2, SLC29A1, SLC2A11, SLC2A9, SLC30A10, SLC35E3, SLC35F3, SLC37A1, SLC38A9, SLC43A2, SLC44A1, SLC4A9, SLC60A1, SLC6A11, SLC6A19, SLC6A9, SLC7A2, SLC7A5, SLC9A3, SLC9A5, SLC9A7, SLCO4A1, SLCO5A1, SLFN5, SLITRK3, SLX4IP, SMAD1, SMAD3, SMAD7, SMARCA4, SMARCC2, SMARCD3, SMC2, SMC6, SMCO3, SMG7, SMIM3, SNAPC4, SNED1, SOBP, SORBS2, SORBS3, SORL1, SOWAHB, SOX8, SP4, SPATA18, SPATA20, SPATA6, SPC24, SPIRE1, SPRY1, SPTBN1, SPTLC3, SRCIN1, SRGAP3, SRMS, SSBP2, SSBP3, SSTR5, ST6GALNAC4, ST6GALNAC5, ST6GALNAC6, ST8SIA4, STARD9, STC2, STK32A, STK32C, STK33, STK38, STMN4, STON2, STOX1, STRBP, STRIP2, STUM, STXBP5L, STXBP6, SUFU, SUGCT, SUN1, SUSD2, SUSD4, SUSD6, SVIL, SVIP, SYBU, SYNE2, SYNGAP1, SYNJ2, SYNM, SYNPO, SYT15, SYT9, SYTL2, TAP2, TARBP1, TBC1D24, TBC1D2B, TBC1D5, TBL1Y, TBX1, TBX10, TCF19, TCF3, TCF7L2, TCFL5, TCOF1, TDP1, TEAD1, TEF, TENM2, TEX9, TFDP2, TFPI, TGFA, TGM3, THBS4, THNSL1, THPO, THRA, THUMPD2, TIA1, TIAM2, TIMP2, TINAGL1, TK1, TLE3, TLL1, TLN2, TLR3, TLR5, TM7SF3, TMCC2, TMEM106C, TMEM116, TMEM117, TMEM123, TMEM131L, TMEM132A, TMEM144, TMEM158, TMEM170A, TMEM178A, TMEM181, TMEM217, TMEM229B, TMEM266, TMEM38A, TMEM38B, TMEM44, TMEM45B, TMEM65, TMEM94, TMOD2, TMPO, TMPRSS6, TMTC4, TNFRSF21, TNFRSF8, TNFSF15, TNIK, TNRC6C, TOP2A, TOX2, TOX3, TP53, TP53INP1, TPCN1, TPPP, TPX2, TRAF5, TRAK1, TRDMT1, TRERF1, TRIB1, TRIM29, TRIM38, TRIM45, TRIM66, TRNP1, TRPS1, TRPV6, TSC1, TSC22D3, TSEN2, TSHZ3, TSLP, TSPAN11, TSPAN12, TSPAN3, TSPAN5, TSPAN7, TSPAN8, TSPEAR, TSPOAP1, TTC28, TTC7B, TTL, TTYH2, TUB, TUBB4A, TULP4, TXNIP, TYMS, UACA, UBA7, UBP1, UBTF, UGT2B15, UGT2B17, UHRF1, UNC5B, UPF3A, USP53, VASH1, VASH2, VGLL4, VIPR2, VOPP1, VPS13B, VPS54, VWA2, VWA5A, WASF1, WASF3, WDR31, WEE1, WLS, WNK2, WNK3, WNT10B, WNT2B, WWC3, XRCC2, YAP1, YEATS2, ZBBX, ZBTB34, ZBTB43, ZC2HC1C, ZC3H13, ZC3H4, ZC3H6, ZC4H2, ZDHHC14, ZFHX4, ZFP62, ZFP90, ZFTA, ZHX3, ZIC2, ZIC5, ZKSCAN4, ZMAT1, ZMAT3, ZMYM3, ZMYND11, ZMYND12, ZMYND15, ZNF124, ZNF133, ZNF195, ZNF232, ZNF251, ZNF286A, ZNF326, ZNF337, ZNF346, ZNF365, ZNF385A, ZNF391, ZNF395, ZNF445, ZNF462, ZNF483, ZNF491, ZNF496, ZNF514, ZNF554, ZNF573, ZNF596, ZNF618, ZNF620, ZNF624, ZNF667, ZNF680, ZNF703, ZNF704, ZNF711, ZNF736, ZNF74, ZNF778, ZNF780A, ZNF84, ZNF862, ZNRF3, ZSCAN18, ZSCAN30, ZSWIM5, ZXDC, ZYG11A, ZYX
Column: oncotarget-06-34358-s004.xlsx-Sheet1-Unnamed_2
Caption: androgen analogue R1881 (methyltrienolone) for 24 hours. The Cufflinks package reported 674 up- and 18**3**

Genes (562): AASS, ABCC1, ABCC4, ABHD3, ACACA, ACAD8, ACLY, ACOX3, ACP4, ACSL1, ACSL3, ACSM1, ADPGK, AFF3, AFF4, AGR2, AKAP12, ALDH1A3, ALG2, ALPK2, ANGPT2, ANKH, ANKRD37, ANXA1, AP2S1, APLN, APP, APPBP2, AQP4, ARFGAP3, ARFGEF3, ARFIP1, ARFIP2, ARHGAP26, ARMC12, ARMCX3, ARSG, ATAD2, ATG101, ATOSB, ATP10A, ATP7B, ATP8B2, ATP8B3, ATRNL1, AZGP1, B3GAT1, BAIAP2, BBX, BCAP29, BHLHA15, BMPR1A, BMPR1B, BTAF1, C1orf116, C1orf21, C2orf76, C8orf44-SGK3, C9orf152, C9orf72, CADM2, CADPS2, CALU, CAMKK2, CANT1, CAP1, CAPZB, CARMIL1, CARTPT, CBLL1, CCDC141, CCDC149, CCDC163, CCN4, CDC14B, CDC25A, CDC42EP3, CDK2AP2, CDK6, CDYL2, CENPN, CEP112, CEP44, CFAP91, CHKA, CHMP2B, CHN2, CHPF, CHRNA2, CHST2, CITED1, CLDN8, CNKSR2, CNOT12, COPB1, CORO1B, CORO2A, CPEB3, CPLX1, CREB3L4, CRELD2, CRISPLD2, CSGALNACT1, CSRP2, CTNNA2, CUL7, CXCR4, CYBC1, CYP1A1, CYP2U1, CYP51A1, CYTH1, DBI, DERL2, DGKA, DIPK1A, DIPK2A, DNAJB9, DNAJC10, DNAJC3, DNAL1, DNM1L, DOCK8, DSC1, DSG1, DUSP10, EAF2, ECI2, EDEM1, EDEM2, EDEM3, EIF4G1, ELAPOR2, ELF2, ELK4, ELL2, ELMO2, ELOVL1, ELOVL7, EML1, EMP1, ENTPD7, ENTREP1, EPN2, ERBIN, ERGIC2, ERLEC1, ERN1, ERO1A, ERRFI1, ESRP2, ETV1, EVA1B, EXTL2, F5, FADS1, FAM174B, FBXL7, FBXO38, FBXW2, FDFT1, FDPS, FGD4, FHDC1, FICD, FKBP11, FKBP2, FOCAD, FOXG1, FRK, FRYL, FXYD3, FYRD1, FZD5, GADD45G, GALE, GALK2, GALNT12, GBF1, GCAT, GCNT1, GHR, GLB1L2, GLUD1, GLUD2, GLUL, GLYATL1, GLYATL2, GMPPA, GMPPB, GNMT, GOLGA2, GOLGA3, GOLGB1, GPHRA, GPR137C, GREB1, GRHL1, GRK2, GUCY1A1, HEBP2, HERPUD1, HES6, HGD, HID1, HIPK2, HM13, HMGCR, HMGCS1, HMGCS2, HMGXB3, HOMER2, HOOK2, HPGD, HS3ST1, HSPA13, HSPA2, HYOU1, IDI1, IGF1R, IGFBP3, IL20RA, IMPDH1, INPP4B, INSIG1, INTS10, IQGAP2, IQUB, IRAK4, IRS2, ITGAV, KCNAB1, KCNMA1, KCNN2, KCTD1, KCTD3, KDELR2, KDELR3, KLC2, KLF15, KLF4, KLF5, KLHL29, KLK2, KRT18, KRT19, KRT8, LAMA1, LARP1B, LAT2, LCP1, LDLR, LDLRAD3, LIG4, LIN7B, LONRF1, LPAR3, LPIN1, LRCH1, LRIG1, LRP2BP, LRRC46, LRRC59, LRRC8A, LRRFIP2, LSS, LYPLAL1, MAF, MAK, MALT1, MANF, MAP3K6, MAP7D1, MAP9, MAPK10, MAPK6, MBOAT2, MCEE, MCFD2, MCTP2, MERTK, MESP1, MFN1, MGAT1, MIA2, MICAL1, MKLN1, MLPH, MMAA, MMRN2, MOGAT2, MON2, MORC4, MORF4L2, MPHOSPH9, MRPS18A, MSMO1, MSTO1, MTMR2, MTMR9, MTOR, MYADM, MYBPC1, MYDGF, MYO1C, MYOF, NANS, NAT1, NCAPD3, NDFIP2, NDRG1, NEDD4L, NFIB, NFKBIA, NHERF2, NIBAN1, NIPA2, NNT, NOSTRIN, NPPC, NR4A1, NSMAF, NTAQ1, NTNG1, NUDT19, NUP58, NUP98, ODC1, OR5B2, ORM1, ORM2, OTULINL, PACS1, PACSIN2, PAK1IP1, PANX3, PARM1, PASK, PCDH1, PCMT1, PCSK5, PCTP, PCYT2, PDIA5, PDLIM5, PEA15, PER1, PEX10, PFKFB2, PGC, PGM2, PGM3, PHF8, PHGR1, PHOSPHO1, PICALM, PLEKHG2, PLPP1, PLPP6, PMEPA1, PNPLA8, POLD4, POLR3E, POTEE, POTEH, POTEM, PPFIBP2, PPM1A, PPM1D, PPM1K, PPP1CB, PRAG1, PREB, PRKCA, PRKCH, PSD3, PTGER4, PTN, PTPN18, PTPN21, PTPN9, PTPRCAP, PTPRM, PTPRN2, PWWP3B, RAB27A, RAB3B, RALGPS2, RALY, RAPGEF5, RASD1, RDH10, REPS2, RFPL2, RHOB, RHOBTB3, RIMS1, RPL36AL, RPS6KA3, RUSC1, SAR1B, SASH1, SAT1, SC5D, SCAP, SDF2L1, SDK1, SEC16A, SEC23B, SEC24A, SEC24D, SEC31A, SEC61G, SELENOK, SELENOP, SELENOS, SEMA4A, SGK1, SH3D19, SHROOM3, SIPA1L2, SLC10A7, SLC15A2, SLC16A6, SLC1A5, SLC22A1, SLC22A23, SLC22A3, SLC25A25, SLC26A3, SLC2A14, SLC2A3, SLC30A7, SLC33A1, SLC35B1, SLC35F2, SLC35G5, SLC36A4, SLC38A4, SLC39A10, SLC39A7, SLC41A1, SLC43A1, SLC50A1, SLC52A2, SLC5A4, SLC6A3, SLITRK6, SMAP1, SMIM14, SMPD2, SMS, SNAI2, SNAP23, SNAPC2, SNCG, SNX25, SOCS2, SORD, SP9, SPATA13, SPATA6L, SPCS3, SPDEF, SPOCK1, SPRYD7, SQLE, SRP19, SSR3, ST3GAL4, ST6GAL1, ST6GALNAC1, STARD4, STEAP4, STK17B, STK39, STK40, STYK1, SUCO, SUN2, SWT1, SYNJ1, SYVN1, TACC2, TARP, TBC1D1, TBC1D4, TBC1D8, TBX15, TCAF1, TCAF2, TENM1, TEX2, TG, TGM2, THRB, THSD7A, THYN1, TIGD6, TIPARP, TJP1, TMCC3, TMED5, TMED9, TMEM121B, TMEM125, TMEM198, TMEM268, TMEM39A, TMEM79, TMEM87B, TMPRSS2, TNFAIP3, TNFAIP8, TNFRSF10B, TNK2, TP53INP2, TPM1, TRIM24, TRIM3, TRIM33, TRIM36, TRIM5, TRIM52, TRPM2, TRPM4, TRPM8, TSKU, TTC39A, TTN, TUBA3E, TULP3, TUT7, TXNDC11, TXNDC16, UBE2G1, UBE2J1, UBN2, UGT2B11, UGT2B28, VCL, VEGFA, VLDLR, VSTM2A, WDR41, WFS1, WHRN, WIPI1, WWC1, YIPF1, ZBTB1, ZBTB10, ZBTB24, ZCCHC9, ZDHHC20, ZNF18, ZNF350, ZNF385B, ZNF518B, ZNF652, ZNG1B, ZSWIM8
Column: oncotarget-06-34358-s003.xlsx-Sheet1-Unnamed_2
Caption: 674 up- and 1834 down- regulated genes (p < 0.0075, Supplementary Figure 1 and **Supplementary Tables 2**)

Genes (8): B2M, CDH1, CDH2, CTNNB1, FN1, SNAI1, SNAI2, VIM
Column: oncotarget-06-34358-s010.xlsx-Sheet1-Unnamed_2
Caption: revealed a tendency towards co-occurrence for expression of ST6GalNAc1 and genes related to EMT (**Supplementary Table 9**)

Paper: PMC4741458 (part 2 of 2)
